Source: Rummagene, which extracts columns of genes from supplementary tables. Genes are given as human symbols even where the study used another organism, and not in the table's order.

Genes (10): RUNX1, CBL, SETBP1, SRSF2, EZH2, KRAS, TP53, NRAS, ASXL1, TET2
Column: 12885_2026_16346_MOESM1_ESM.docx-3-Gene

Paper: PMC13508553
